Source: Rummagene, which extracts columns of genes from supplementary tables. Genes are given as human symbols even where the study used another organism, and not in the table's order.

Genes (10): ATP5PF F10 F11 F12 F2 F3 F5 F7 F8 F9
Column: pharmaceuticals-15-01463.nxml--Formulation; pharmaceuticals-15-01463.nxml--FN; pharmaceuticals-15-01463.nxml--Unnamed_0
Caption: and Table 9 provides the factorial design layout, i.e., all possible 15 combinations, respectively. **Table 10**  Composition of different formulae of Lornoxicam DTFormulationF1F2F3F4F5F6F7F8F9F10F11F12F13F14F15

Paper: PMC9785951
